Gene lists read by software from the paper's tables and supplementary files (Rummagene). Names were converted to human gene symbols, whatever the organism studied; row order is not kept.

Genes (1663): ABHD14B, ABHD3, ABI1, ABI2, ABLIM1, ABRAXAS1, ABT1, ABTB1, ACAA2, ACAP1, ACSL3, ACTN1, ACTN4, ADA2, ADAR, ADD3, ADGRE5, ADH5, ADPRM, ADSS2, ADTRP, AFG3L2, AGO2, AGTPBP1, AHI1, AHR, AHSA1, AIMP1, AIP, AK3, AK5, AKIRIN1, AKIRIN2, AKT2, AKTIP, ALG13, ALOX5AP, ALYREF, AMD1, AMDHD2, AMMECR1, ANAPC13, ANAPC7, ANKHD1, ANKRD26, ANKRD39, ANKRD49, ANKZF1, ANP32E, ANTXR2, ANXA1, ANXA5, AP1M1, AP3B1, AP5M1, APEH, APEX1, APH1A, APMAP, APOBEC3G, ARAP2, ARF4, ARF6, ARFGAP3, ARHGAP1, ARHGAP9, ARHGEF18, ARID5A, ARID5B, ARIH1, ARIH2, ARL14EP, ARL16, ARL2, ARL4A, ARL4C, ARL6IP1, ARL6IP6, ARMH1, ARPC3, ARPC4, ARPP19, ARRDC2, ASAP1, ASB8, ASCC3, ASXL1, ATF6B, ATG101, ATG2A, ATM, ATOSA, ATP1B3, ATP2B1, ATP5F1A, ATP5IF1, ATP5MC2, ATP5ME, ATP5MF, ATP5MK, ATP5PB, ATP5PO, ATP6V0B, ATP6V0C, ATP8B2, ATR, ATXN1, AZIN1, B3GNT2, B4GALT1, BACC1, BAG1, BAG3, BAX, BAZ1A, BCAS2, BCAS4, BCL2A1, BCL2L11, BCR, BET1, BEX3, BICDL1, BIN1, BIN2, BIN3, BIRC2, BIRC3, BLOC1S4, BLTP1, BMAL1, BOD1, BOLA2, BOLA2B, BORCS5, BRD1, BRD2, BRD7, BRD9, BSDC1, BTAF1, BTG2, BTG3, BTN3A2, BUB3, BUD31, BZW1, C11orf68, C12orf57, C12orf75, C19orf25, C1QBP, C1orf122, C1orf162, C1orf50, C1orf52, C21orf91, C2orf68, C5orf24, C6orf89, C8orf76, CACYBP, CALCOCO1, CALM2, CALR, CALU, CAMTA1, CAPG, CAPN1, CAPN2, CAPZA1, CASP8AP2, CAST, CBFB, CBLB, CBLL1, CBX3, CBX4, CCDC107, CCDC167, CCDC186, CCDC47, CCDC6, CCDC66, CCDC69, CCDC82, CCL28, CCL5, CCNC, CCND2, CCNH, CCNK, CCNT2, CCR6, CCR7, CCS, CCSER2, CCT3, CD2, CD27, CD28, CD40LG, CD44, CD48, CD5, CD55, CD63, CD69, CD81, CD82, CD84, CD8A, CD96, CDC25B, CDC34, CDC37, CDC42EP3, CDC42SE2, CDC73, CDK11B, CDK17, CDK2AP2, CDK5RAP1, CDK6, CDKN1B, CDKN2AIP, CDKN2D, CDV3, CDYL, CEBPB, CEBPZ, CEBPZOS, CELF1, CELF2, CEMIP2, CEP68, CEPT1, CERK, CERS5, CFLAR, CGRRF1, CHCHD3, CHCHD7, CHD1, CHD2, CHD4, CHD7, CHIC2, CHMP1B, CHMP2B, CHMP3, CHMP5, CHMP7, CHORDC1, CHRAC1, CHST11, CHTF8, CHURC1-FNTB, CIAO2B, CIAPIN1, CIB1, CINP, CISD2, CITED2, CKAP2, CKLF, CKS2, CLDND1, CLEC2B, CLIC1, CLINT1, CLK1, CMC2, CMIP, CMTM6, CNBD2, CNOT1, CNOT6L, CNOT7, COA5, COASY, COG8, COIL, COMMD1, COMMD4, COMMD5, COMTD1, COPA, COPB1, COPS6, COPS7B, COPS9, COQ10A, COQ10B, CORO1A, CORO1B, COX11, COX17, COX20, COX6A1, COX6B1, COX7B, COX7C, COX8A, CPSF7, CRBN, CREM, CRIP1, CRIP2, CRYBG1, CSGALNACT1, CSKMT, CSNK1D, CSNK1E, CSNK2B, CSRNP1, CST7, CSTB, CSTF2T, CSTF3, CTDSP1, CTDSP2, CTLA4, CTR9, CTSC, CTSD, CTU1, CUTC, CWC15, CWC27, CWF19L2, CXCR4, CYCS, CYFIP2, CYRIB, CYTH4, CYTIP, CZIB, DAP, DAXX, DBF4, DBNDD2, DBNL, DBP, DBT, DCAF10, DCAF13, DCLRE1C, DCTN6, DDIT3, DDIT4, DDX1, DDX17, DDX19A, DDX21, DDX24, DDX27, DDX39B, DDX3X, DDX3Y, DEDD2, DEK, DEMA1, DERL1, DERPC, DESI2, DEXI, DGKA, DGKZ, DHRS3, DHRS7, DHX36, DICER1, DIDO1, DIP2A, DMAC1, DNAAF2, DNAJA1, DNAJA3, DNAJB11, DNAJB6, DNAJB9, DNAJC1, DNAJC15, DNAJC21, DNAJC3, DNM1L, DNM2, DNTTIP2, DOCK10, DOCK2, DOCK8, DOK2, DPEP2, DPF2, DPH5, DPP4, DPY30, DRAP1, DSEL, DTWD1, DTX3L, DUSP16, DUSP2, DUSP28, DYNC1LI1, DYNLL1, DYNLL2, DYNLT3, DYRK2, EAPP, EBP, ECE1, ECSIT, EED, EEF1D, EEF1G, EEF2, EEIG1, EFHD2, EHD4, EHMT2, EI24, EID1, EIF1AX, EIF2D, EIF2S3, EIF3B, EIF3D, EIF3E, EIF3F, EIF3G, EIF3J, EIF3L, EIF3M, EIF4A1, EIF4A3, EIF4G2, EIF5, ELF1, ELOB, ELOC, ELOVL1, ELOVL5, EMB, EMD, EML4, ENY2, EPB41, EPHB6, EPHX2, EPSTI1, ERAP2, ERBIN, ERCC4, ERCC6L2, ERN1, ERO1B, ERVK3-1, ESYT1, ETF1, ETHE1, ETV3, EVI2A, EVL, EXOSC5, EZR, F8A1, F8A3, FABP5, FAF1, FAM107B, FAM153A, FAM177A1, FAM217B, FAM219B, FAM241A, FAM53C, FAM76B, FANCF, FAS, FASTKD4, FBH1, FBL, FBLN5, FBXL15, FBXL16, FBXO22, FBXO3, FBXO32, FBXO34, FBXO9, FBXW7, FCGRT, FCMR, FEM1B, FGD3, FKBP4, FMC1, FNBP1, FNBP4, FNIP1, FNTA, FOSB, FOXN3, FOXO1, FRAT1, FRAT2, FRMD4B, FSAF1, FSCN3, FUBP3, FUS, FXYD5, FYB1, FYN, FYTTD1, G3BP2, GABARAPL1, GABARAPL2, GADD45A, GALNT2, GATA3, GBP1, GCH1, GCHFR, GCLM, GET3, GGA1, GGCX, GGNBP2, GIGYF1, GIMAP1, GIMAP1-GIMAP5, GIMAP2, GIMAP4, GIMAP5, GIMAP6, GIMAP7, GKAP1, GLCCI1, GLG1, GLI4, GLIPR1, GLIPR2, GLS, GLT8D1, GLUD1, GLUL, GMCL1, GMEB1, GMPR2, GNA13, GNAI3, GNB5, GNG2, GNG5, GNL1, GNL3, GNPAT, GNPTAB, GOLGA8A, GOLGA8B, GOLGB1, GOLT1B, GON4L, GPAA1, GPALPP1, GPANK1, GPATCH4, GPATCH8, GPBP1, GPCPD1, GPR132, GPR155, GPR171, GPR183, GPR65, GPR82, GPRIN3, GPX7, GRAMD1A, GRAP, GRAP2, GRK6, GRPEL1, GSDMD, GSK3B, GSPT1, GSR, GTF2B, GTF2H2, GUK1, GYG1, GZMA, GZMK, H1-10, H1-2, H1-4, H2AC18, H2AC19, H2AC20, H2AC25, H2AJ, H2AX, H2AZ1, H2AZ2, HAUS3, HBP1, HCST, HDAC7, HDDC3, HDGF, HDHD2, HDHD5, HECA, HELB, HELQ, HEMK1, HERC2, HERPUD1, HERPUD2, HEXIM1, HIF1A, HIGD1A, HIKESHI, HIPK1, HLA-B, HMCES, HMGB2, HMGXB3, HNRNPA1L3, HNRNPA2B1, HNRNPA3, HNRNPAB, HNRNPDL, HNRNPH1, HNRNPL, HNRNPU, HNRNPUL1, HOPX, HOXB2, HSP90B1, HSPA1B, HSPA4, HSPA5, HSPA8, HSPA9, HSPB1, HSPD1, HSPE1, HSPH1, ICA1L, ICAM3, ICOS, IDI1, IDS, IER3IP1, IFI16, IFI27L2, IFITM2, IFNGR1, IFRD1, IFRD2, IFT25, IFT38, IGBP1, IKZF3, IL10RA, IL17RA, IL2RG, IL32, IL4R, IL6R, IL6ST, ILF2, IMP3, ING1, ING2, ING4, INO80E, INPP4B, INTS1, INTS6, IPO9, IQGAP1, IQGAP2, IREB2, IRF1, IRF2BP2, IRF2BPL, IRF7, IRF9, IRS2, ISCA1, ISCA2, ISCU, ISG15, ISG20L2, ITGA4, ITGB1, ITGB2, ITGB7, ITM2A, ITM2C, ITPKB, IVNS1ABP, JAGN1, JAK3, JARID2, JMJD1C, JMJD6, JMY, JOSD1, JPT1, KANSL2, KAT8, KBTBD4, KDM6A, KDM6B, KGD4, KIAA2013, KIN, KLF3, KLF6, KLF7, KLHDC3, KLHL36, KLHL6, KMT2E, KMT5A, KNOP1, KPNB1, KRI1, KRT10, KTN1, L3MBTL2, LAP3, LCP1, LDHA, LDHB, LDLRAD4, LDLRAP1, LEF1, LENG1, LENG8, LEPROTL1, LGALS3, LIMD2, LINS1, LITAF, LMNA, LMO4, LPAR2, LPGAT1, LPP, LRCH3, LRP10, LRRC47, LRRC59, LRRC75A, LRRFIP1, LRRFIP2, LRRN3, LSM3, LSM4, LSR, LUC7L, LUC7L2, LUC7L3, LUZP1, LY9, LYAR, LYRM1, LYRM2, LYRM7, LYSET, LYSMD3, LYST, LZIC, M6PR, MAF, MAGEF1, MAL, MALSU1, MALT1, MAML2, MAP1LC3B, MAP2K1, MAP2K3, MAP3K13, MAP3K2, MAP4, MAP4K2, MAP4K5, MAP7D3, MAPK1IP1L, MAPK3, MAPKAPK2, MAPRE1, MARCHF9, MAT2A, MAT2B, MATK, MAVS, MCL1, MCM3, MCUR1, MDFIC, MECP2, MED16, MED23, MED29, MED31, METAP2, METTL14, MFNG, MFSD8, MGAT2, MGAT5, MIA2, MICOS10, MID1IP1, MIDN, MIF, MIF4GD, MIMS2, MKKS, MKLN1, MKNK2, MLH3, MLLT6, MLXIP, MMAB, MNAT1, MOB4, MORC2, MORF4L1, MORF4L2, MPHOSPH8, MPI, MRE11, MRI1, MRNIP, MRPL1, MRPL15, MRPL24, MRPL27, MRPL28, MRPL33, MRPL34, MRPL38, MRPL40, MRPL44, MRPL46, MRPL52, MRPS10, MRPS18A, MRPS18B, MRPS23, MRPS24, MRPS33, MRPS6, MRTO4, MT-ATP8, MT-ND6, MT1X, MTFP1, MTHFS, MTMR4, MTX3, MVP, MX1, MXD4, MXI1, MYADM, MYBL1, MYC, MYG1, MYL12B, MZF1, MZT2A, NAA50, NAAA, NABP1, NAE1, NAF1, NAIP, NAMPT, NANS, NAPRT, NARF, NASP, NAT9, NCBP2, NCBP2AS2, NCK2, NCKAP1L, NCOA2, NDRG1, NDUFA1, NDUFA3, NDUFA6, NDUFA7, NDUFB1, NDUFB2, NDUFB7, NDUFC1, NDUFS2, NDUFV2, NDUFV3, NECAP2, NEK7, NELL2, NEMF, NENF, NEU1, NFAT5, NFATC1, NFATC3, NFE2L2, NFKB1, NFKB2, NFKBIZ, NHLRC3, NICOL1, NIFK, NINJ1, NIPA2, NLRC5, NME6, NNT, NOL11, NOL12, NOL8, NOL9, NOM1, NOP10, NOP53, NOP58, NOSIP, NOTCH2NLA, NPLOC4, NPRL3, NR1D2, NR3C1, NR4A2, NRBF2, NRBP1, NRDC, NSFL1C, NSMCE3, NSUN5, NUBP2, NUCLEOLIN, NUDT16L1, NUDT3, NUDT4, NUDT4B, NUFIP2, NUMA1, NUP107, NUP210, NUP58, NXT1, OAT, OAZ1, OBI1, OCIAD2, ODC1, ORAI1, ORC4, OSER1, OSTF1, OSTM1, OTULIN, OTULINL, OXA1L, OXLD1, P2RY10, PABPC1, PAF1, PAFAH1B1, PAIP1, PAK2, PARP10, PARP11, PARP15, PARP8, PARVG, PAXBP1, PBDC1, PBX4, PCED1B, PCMTD2, PCNA, PCSK1N, PCSK7, PDCD4, PDCL3, PDE4B, PDE4D, PDF, PDHA1, PDIA3, PDK1, PDXK, PDZD11, PELI1, PEPD, PET100, PET117, PEX16, PEX39, PFDN4, PGK1, PGM2L1, PGRMC1, PHACTR4, PHB2, PHF19, PHF20L1, PHIP, PHPT1, PHTF2, PHYH, PIAS1, PIGC, PIK3IP1, PIK3R1, PIM3, PIP4K2A, PIP4P1, PITPNC1, PKN2, PLA2G12A, PLAC8, PLCL2, PLEKHA1, PLEKHA2, PLEKHA3, PLEKHB1, PLEKHJ1, PLEKHO1, PLIN2, PLK3, PLPBP, PLSCR3, PMAIP1, PMM2, PNISR, PNKD, PNN, PNP, PNPLA8, PNRC1, POLE3, POLK, POLL, POLM, POLR1F, POLR1H, POLR2A, POLR2B, POLR2F, POLR2K, POLR2L, POU2F2, PPCS, PPDPF, PPIA, PPM1A, PPM1M, PPP1CA, PPP1CB, PPP1R10, PPP1R14B, PPP1R15B, PPP1R35, PPP2CA, PPP2R5A, PPP2R5C, PPP3CA, PPP3R1, PPP4R2, PPP4R3A, PRDM1, PRDX1, PRDX4, PRKAR1A, PRKX, PRMT9, PRNP, PRPF38B, PRPS1, PRR7, PRXL2C, PSENEN, PSMC1, PSMD7, PSMD8, PSME1, PSMG4, PTCD3, PTGER4, PTGES3, PTGR3, PTP4A1, PTPN18, PTPN22, PTPN6, PTPN7, PTPRC, PTPRE, PUS1, PUS3, PWWP3A, PYM1, PYROXD1, QKI, R3HDM2, RAB11A, RAB11FIP1, RAB21, RAB27A, RAB33B, RAB37, RAB5A, RAB5IF, RAB8B, RAB9A, RABGAP1L, RABGGTB, RAD9A, RALA, RALGAPA1, RANBP2, RANBP9, RAP2B, RAP2C, RASGRP2, RASSF5, RBBP7, RBL2, RBM12B, RBM15B, RBM17, RBM22, RBM38, RBM39, RBM43, RBM6, RBM8A, RBMX, RBMX2, RBPJ, RC3H1, RCBTB2, RCHY1, RCSD1, RDX, REEP3, REEP5, REL, REPIN1, RETREG2, RFFL, RGCC, RGPD5, RGS2, RHEB, RHOA, RHOC, RHOG, RHOH, RIC3, RILPL2, RIOK1, RIPK2, RIT1, RLF, RMND5A, RNASEK, RNF11, RNF125, RNF138, RNF139, RNF145, RNF149, RNF166, RNF168, RNF187, RNF19A, RNF214, RNF216, ROMO1, RORA, RPA3, RPL15, RPL17, RPL17-C18orf32, RPL21, RPL22L1, RPL7, RPL7L1, RPL9, RPN2, RPP21, RPRD2, RPS26, RPS6KA1, RPS6KA5, RPUSD3, RRBP1, RRM1, RSAD1, RSF1, RSRC2, RSRP1, RTN3, RUNX3, RWDD3, RYBP, S1PR4, SAMD3, SAMHD1, SAMSN1, SAP18, SAP30, SAP30L, SAR1A, SARAF, SBDS, SC5D, SCML4, SCO1, SCO2, SCP2, SCRN2, SDAD1, SDCBP, SDE2, SDR39U1, SEC14L1, SEC61B, SEC61G, SELENOK, SELENOS, SELENOW, SELL, SELPLG, SEM1, SENP7, SERF2, SERINC1, SERP1, SERPINB9, SERTAD1, SESN1, SET, SETD2, SETD3, SFI1, SFMBT1, SFPQ, SGK1, SGSM3, SH2D1A, SH2D2A, SH3BP5, SH3GLB1, SH3YL1, SHOC2, SIAH2, SIK1, SIK3, SKI, SLAMF6, SLBP, SLC20A1, SLC25A1, SLC25A24, SLC25A42, SLC25A45, SLC25A5, SLC2A11, SLC2A3, SLC35D2, SLC35E3, SLC35H1, SLC38A2, SLC39A7, SLC3A2, SLC40A1, SLC4A7, SLC7A6OS, SLC8B1, SLCO3A1, SLFN5, SMAD7, SMAP1, SMAP2, SMARCA5, SMC3, SMC4, SMCHD1, SMNDC1, SMPD1, SMURF2, SMYD4, SNAP47, SNAPC5, SNRK, SNRNP48, SNRPB, SNRPC, SNRPD3, SNRPG, SNTB2, SNU13, SNX17, SOCS1, SOCS2, SOCS3, SOD1, SOD2, SORL1, SOS1, SOS2, SP110, SP140, SPAG9, SPCS3, SPIN2B, SPOCK2, SPOUT1, SPPL2A, SPTY2D1, SQSTM1, SRA1, SRFBP1, SRGAP2B, SRP54, SRPK1, SRPRA, SRRM1, SRRM2, SRRT, SRSF1, SRSF11, SRSF2, SRSF3, SRSF5, SRSF7, SSBP1, SSH2, SSR3, SSRP1, SSU72, ST3GAL5, ST6GAL1, ST8SIA4, STAG2, STAM, STARD7, STAT3, STAT4, STAT6, STAU1, STIP1, STK10, STK17A, STK17B, STK26, STMN1, STMN3, STOM, STOML2, STRADB, STRAP, STRN, STRN3, SUB1, SUCLG2, SUCO, SUDS3, SUMF2, SUMO1, SUN2, SUPT20H, SUPT3H, SURF4, SVIL, SYAP1, SYNE2, SYNE3, SYTL1, SYTL3, TAF1D, TAF3, TAF9, TAGLN2, TAMALIN, TANK, TAPT1, TARS3, TASOR, TAX1BP1, TBC1D1, TBC1D10C, TCEA3, TCF7, TCP1, TCTA, TDP2, TECPR1, TEFM, TENT4B, TENT5C, TERF2IP, TESPA1, TFDP1, TGFB1, TGIF1, TGOLN2, TGS1, THAP1, THAP11, THAP7, THEM4, THEM6, THRAP3, TIFA, TIGIT, TIMM17A, TIMM9, TIPARP, TLCD4-RWDD3, TLE3, TLE4, TLE5, TLN1, TMA7, TMBIM1, TMBIM6, TMC6, TMC8, TMCO1, TMED5, TMEM101, TMEM106B, TMEM107, TMEM123, TMEM168, TMEM170A, TMEM179B, TMEM203, TMEM204, TMEM208, TMEM209, TMEM245, TMEM258, TMEM42, TMEM50A, TMEM63A, TMEM70, TMIGD2, TMPO, TNFAIP3, TNFRSF18, TNFRSF1B, TNFRSF4, TNRC6C, TOB1, TOB2, TOMM5, TOP1, TOPORS, TOR1AIP2, TP53BP2, TPD52, TPM3, TPM4, TRA2A, TRA2B, TRABD2A, TRAF3, TRAF3IP3, TRAK2, TRAPPC10, TRAPPC12, TRAPPC2, TRAPPC2B, TRDMT1, TRIM22, TRIM28, TRIM39-RPP21, TRIM56, TRIM59, TRIM73, TRIP11, TRMT112, TRMT13, TRNAU1AP, TRPV2, TSC22D2, TSC22D4, TSEN54, TSGA10, TSHZ2, TSLIG3B, TSN, TSPAN14, TSPAN32, TSPYL2, TSPYL4, TSR2, TSR3, TTC14, TTC3, TTC32, TTC39C, TTC9, TTN, TUBA1C, TUBA4A, TUBB4B, TUG1, TULP4, TUT4, TUT7, TXK, TXNDC17, TXNRD1, TYMP, TYW5, UBALD2, UBAP2, UBE2A, UBE2B, UBE2D1, UBE2D3, UBE2G1, UBE2J1, UBE2J2, UBE2S, UBE2V1, UBL4A, UBL5, UBQLN2, UBXN1, UBXN2A, UCP2, UGP2, UPP1, UQCC3, UQCC4, UQCC5, UQCRC2, UQCRQ, URGCP-MRPS24, URM1, USF2, USP12, USP3, UTP3, VDAC1, VMA22, VMP1, VPS25, VPS26A, VPS37B, VPS51, VRK1, VSIR, VTI1A, WAC, WASF2, WBP4, WDR45B, WDR46, WDR6, WDR73, WIPF1, WSB1, WTAP, XBP1, XPA, XPO6, XTBD1, YAF2, YDJC, YIPF4, YJU2B, YLPM1, YME1L1, YPEL2, YPEL5, YTHDC1, YWHAE, YWHAG, YWHAH, YWHAQ, YWHAZ, ZBTB1, ZBTB10, ZBTB37, ZBTB38, ZBTB7A, ZC3HAV1, ZCCHC10, ZCCHC2, ZCCHC3, ZCCHC7, ZCRB1, ZDHHC12, ZFAND2A, ZFAND3, ZFAND5, ZFP14, ZFP36, ZFP36L1, ZFP36L2, ZKSCAN1, ZMAT1, ZMYM5, ZMYND8, ZNF101, ZNF107, ZNF12, ZNF136, ZNF207, ZNF22, ZNF224, ZNF24, ZNF26, ZNF264, ZNF267, ZNF274, ZNF292, ZNF302, ZNF32, ZNF331, ZNF350, ZNF397, ZNF414, ZNF43, ZNF430, ZNF507, ZNF593, ZNF688, ZNF75A, ZNF766, ZNF770, ZNF791, ZNF831, ZNF880, ZNG1E, ZNRF2, ZPR1, ZRANB1, ZRANB2, ZSCAN18
Column: elife-92678-supp7.xlsx-DESeq2_CD4_periphery_vs_PBMC-Spalte1
Caption: versus PBMC comparison. Although the results were not identical, they overall agreed with edgeR (**Supplementary file 7**)  Pseudo-bulk expression analysis using DESeq2

Genes (37): ASCL2, CENPF, CKLF, CKS1B, CTSA, CX3CR1, DIP2A, DNPH1, EFHD2, FABP5, FCGR3A, FGFBP2, FLNA, GSAP, GZMH, GZMM, H2AC17, HMGB2, ITGB2, KLRC1, KLRF1, LTB, MX1, NDFIP2, PLAC8, PPP1R14B, PTTG1, PXN, SMC4, SPON2, SSBP3, STMN1, TMIGD2, TNFRSF18, TTC38, XCL2, ZNF683
Column: elife-92678-supp7.xlsx-DESeq2_NK_periphery_vs_center-Spalte1
Caption: versus PBMC comparison. Although the results were not identical, they overall agreed with edgeR (**Supplementary file 7**)  Pseudo-bulk expression analysis using DESeq2

Genes (99): ADRB2, AKNA, AP2S1, AQP3, ARRDC2, ATF3, C16orf54, CAPG, CARD16, CD27, CD28, CD82, CENPF, CKAP2, CPNE7, CRIM1, CTLA4, CTSC, DNPH1, EPSTI1, ERO1B, ESYT2, EXOSC1, FCRL6, FGFBP2, FKBP1A, GADD45G, HAPSTR1, HELLS, HERC5, HSPA4, IFI27, IFI44, IFI44L, IFI6, IGFBP2, IRF2BPL, ISG15, LDLRAD4, LMNA, MAT2A, MATK, MIDN, MRPS6, MS4A1, MT1E, MX1, NBPF19, NCF4, NUSAP1, OAS1, OASL, PARP9, PCNX1, PDE4A, PHF1, PLAC8, PLEKHA2, PLSCR1, PLXNA3, PMEPA1, PPP1CC, PPP1R14B, PRRC2A, PSMC4, PSMG1, PTTG1, RASGRP2, RGS16, RPL36A-HNRNPH2, RUNX3, SAMD9L, SC5D, SF1, SGMS1, SLC38A1, SLC38A2, SMARCE1, SMC4, SMPD3, SPON2, SRGAP3, STAT1, STMN1, SUSD3, TBC1D4, TGFB1, TIGIT, TMIGD2, TNFRSF18, TNFRSF4, TNRC6C, TSPAN32, TYMP, UBE2L6, VDAC1, ZBTB20, ZBTB7A, ZNRF1
Column: elife-92678-supp4.xlsx-CD8_T-cells-Significantly_differentially_expressed_Genes_in_CD8_T-cell_cluster_Periphery_vs_Center
Caption: proliferation (STMN1) as well as downregulation of scavenger receptor gene CD163 (Figure 3A and **Supplementary file 4**)  Differentially expressed genes per cell cluster in Periphery versus Center

Genes (99): ADRB2, AKNA, AP2S1, AQP3, ARRDC2, ATF3, C16orf54, CAPG, CARD16, CD27, CD28, CD82, CENPF, CKAP2, CPNE7, CRIM1, CTLA4, CTSC, DNPH1, EPSTI1, ERO1B, ESYT2, EXOSC1, FCRL6, FGFBP2, FKBP1A, GADD45G, HAPSTR1, HELLS, HERC5, HSPA4, IFI27, IFI44, IFI44L, IFI6, IGFBP2, IRF2BPL, ISG15, LDLRAD4, LMNA, MAT2A, MATK, MIDN, MRPS6, MS4A1, MT-ATP8, MT1E, MX1, NBPF19, NCF4, NUSAP1, OASL, PARP9, PCNX1, PDE4A, PHF1, PLAC8, PLEKHA2, PLSCR1, PLXNA3, PMEPA1, PPP1CC, PPP1R14B, PRRC2A, PSMC4, PSMG1, PTTG1, RASGRP2, RGS16, RPL36A-HNRNPH2, RUNX3, SAMD9L, SC5D, SF1, SGMS1, SLC38A1, SLC38A2, SMARCE1, SMC4, SMPD3, SPON2, SRGAP3, STAT1, STMN1, SUSD3, TBC1D4, TGFB1, TIGIT, TMIGD2, TNFRSF18, TNFRSF4, TNRC6C, TSPAN32, TYMP, UBE2L6, VDAC1, ZBTB20, ZBTB7A, ZNRF1
Column: elife-92678-supp4.xlsx-CD8_T-cells-Unnamed_1; elife-92678-supp4.xlsx-CD8_T-cells-Unnamed_2
Caption: proliferation (STMN1) as well as downregulation of scavenger receptor gene CD163 (Figure 3A and **Supplementary file 4**)  Differentially expressed genes per cell cluster in Periphery versus Center

Genes (8): CDH6, CYTL1, NNMT, PDLIM1, PGF, RND1, SLC22A5, TNFRSF4
Column: elife-92678-supp4.xlsx-Endothelial_cells-Significantly_differentially_expressed_Genes_in_Endothelial_cell_cluster_Periphery_vs_Center; elife-92678-supp4.xlsx-Endothelial_cells-Unnamed_1; elife-92678-supp4.xlsx-Endothelial_cells-Unnamed_2
Caption: proliferation (STMN1) as well as downregulation of scavenger receptor gene CD163 (Figure 3A and **Supplementary file 4**)  Differentially expressed genes per cell cluster in Periphery versus Center

Genes (10): APOBEC3A, APOC2, CES1, CFP, DUSP4, HSPA6, LIPN, PDGFB, RNASE1, SDS
Column: elife-92678-supp4.xlsx-MdM-Significantly_differentially_expressed_Genes_in_MdM_cluster_Periphery_vs_Center; elife-92678-supp4.xlsx-MdM-Unnamed_1; elife-92678-supp4.xlsx-MdM-Unnamed_2
Caption: proliferation (STMN1) as well as downregulation of scavenger receptor gene CD163 (Figure 3A and **Supplementary file 4**)  Differentially expressed genes per cell cluster in Periphery versus Center

Genes (103): ACY3, AP2S1, ARHGEF37, ATP10D, ATP6V1E2, BCO2, C5AR2, CACNA1A, CAT, CCL20, CD163, CSKMT, CTSD, CYB5D2, DHRS9, DNAAF1, DNAJC25-GNG10, EGR2, EGR3, ENC1, FCGBP, FZD1, GNPDA1, H2AC11, H2AC6, H2AC8, H2BC15, H2BC21, H2BC4, H2BC5, H2BC6, H2BC7, H2BC8, H4C5, HAMP, HECA, HERC5, HEXIM1, HSD17B4, HSD17B7, HYPK, ID1, IFI27, IFI6, IFITM2, IFRD1, IL1RN, ISG15, JOSD2, KANSL2, KLHL15, LRP2BP, LSMEM1, LY6E, MEA1, MTO1, MYLIP, MYO15B, NFKBIZ, NME1, NUPR1, NXF1, P2RY13, PDE3B, PLTP, PLXNC1, PMAIP1, POLG2, POLR2A, PPP1R14B, PTTG1, PYGL, RASGEF1C, RCAN1, RNF122, RSAD2, RUMY2, SDR42E2, SDSL, SH3BP5, SLC25A45, SPHK2, SPRY1, SPRY2, SPTBN2, ST14, STAT1, STMN1, TENT5C, TLCD2, TLE4, TLR4, TMEM176A, TNFRSF10D, TOLLIP, TRA2B, TXNDC17, UBXN2A, USP51, VPS25, WDR74, ZNF3, ZNF821
Column: elife-92678-supp4.xlsx-Microglia-Significantly_differentially_expressed_Genes_in_total_Microglia_cluster_Periphery_vs_Center
Caption: proliferation (STMN1) as well as downregulation of scavenger receptor gene CD163 (Figure 3A and **Supplementary file 4**)  Differentially expressed genes per cell cluster in Periphery versus Center

Genes (6): CHST7, DOCK4, ENG, FCGR1A, IL10, ZNF703
Column: elife-92678-supp4.xlsx-Monocytes-Significantly_differentially_expressed_Genes_in_Monocyte_cluster_Periphery_vs_Center; elife-92678-supp4.xlsx-Monocytes-Unnamed_1; elife-92678-supp4.xlsx-Monocytes-Unnamed_2
Caption: proliferation (STMN1) as well as downregulation of scavenger receptor gene CD163 (Figure 3A and **Supplementary file 4**)  Differentially expressed genes per cell cluster in Periphery versus Center

Genes (27): APOC2, BANK1, BHLHE41, C1QB, C1QC, CA2, CAVIN2, CCNT1, CLDN1, FCGBP, GZMB, HAMP, HSPB1, ICAM1, IL1R2, INSIG1, IRF4, KDM6B, MMP9, PCLAF, PLEK2, RARA, RRAD, TACSTD2, THBS1, TYMS, YWHAH
Column: elife-92678-supp4.xlsx-DCs-Significantly_differentially_expressed_Genes_in_DC_cluster_Periphery_vs_Center; elife-92678-supp4.xlsx-DCs-Unnamed_1; elife-92678-supp4.xlsx-DCs-Unnamed_2
Caption: proliferation (STMN1) as well as downregulation of scavenger receptor gene CD163 (Figure 3A and **Supplementary file 4**)  Differentially expressed genes per cell cluster in Periphery versus Center

Genes (192): AAK1, ABHD17A, ACYP1, ADGRG1, ADRB2, AHNAK, AK5, AKR1C3, ANKRD17, AP3S1, APBA2, APMAP, APOC2, ARHGAP25, ARHGAP27, ARL4C, ASCL2, ATAD2, ATXN1, BBC3, BCAS4, BCL9L, BNC2, BPGM, C12orf75, C1orf56, CAPG, CARD19, CASP8, CD47, CD9, CENPF, CENPH, CEP126, CEP57, CEP78, CHST2, CKLF, CKS1B, CTSA, CX3CR1, CYTH1, DDX39A, DIP2A, DNPH1, DTHD1, DTYMK, DUT, ECI2, EFHD2, EIF5A2, ENO1, ETFB, EZH2, F2R, FABP5, FCGR3A, FGFBP2, FGR, FLNA, FMNL1, FURIN, G3BP2, GALNT2, GCLM, GGCT, GK5, GRAP2, GSAP, GSTP1, GZMH, GZMK, GZMM, H1-3, H1-4, H2AC17, HADH, HELLS, HERC5, HEXB, HIPK2, HMGB2, HSPD1, IFI44L, IFI6, IFT25, INPP4A, ISG20L2, ITGAL, ITGAM, ITGB2, ITM2A, KIF22, KIR2DS4, KLF3, KLHL6, KLRC1, KLRF1, KLRG1, KRT86, LAIR1, LILRB1, LTB, LYAR, MFNG, MLC1, MRPL13, MT1X, MX1, MYO1F, MYO1G, MYOM2, NDFIP2, NDUFA7, NFKB1, NME1, NUDT1, OASL, OSBPL5, P2RY8, PARP15, PDE4D, PER1, PGGHG, PIK3R5, PKM, PLAC8, PPFIA1, PPP1R14B, PPP2R5C, PRKCB, PSMA4, PTGDR, PTGDS, PTMS, PTPN12, PTPRE, PTTG1, PXN, RALGDS, RAN, RANBP1, RAP1GAP2, RASA3, RBPJ, RELB, RGCC, RHOH, RIPOR2, RPA3, RRM1, S1PR5, SERPINE2, SH3BP5, SLF1, SMC2, SMC4, SMS, SORL1, SPON2, SRGAP3, SSBP3, STMN1, STX4, SVIP, SYK, SYNE1, SYPL1, SYTL1, TBCD, TES, TGFBR3, THEMIS2, TLE5, TMEM14C, TMEM238, TMIGD2, TMPO, TNFRSF18, TOB1, TTC38, TUBA1C, UBE2I, ULK3, VAV3, VRK1, XBP1, XCL1, XCL2, ZBTB7A, ZCCHC17, ZNF683
Column: elife-92678-supp4.xlsx-NK_cells-Significantly_differentially_expressed_Genes_in_NK_cell_cluster_Periphery_vs_Center
Caption: proliferation (STMN1) as well as downregulation of scavenger receptor gene CD163 (Figure 3A and **Supplementary file 4**)  Differentially expressed genes per cell cluster in Periphery versus Center

Genes (191): AAK1, ABHD17A, ACYP1, ADGRG1, ADRB2, AHNAK, AK5, AKR1C3, ANKRD17, AP3S1, APBA2, APMAP, APOC2, ARHGAP25, ARHGAP27, ARL4C, ASCL2, ATAD2, ATXN1, BBC3, BCAS4, BCL9L, BNC2, BPGM, C12orf75, C1orf56, CAPG, CARD19, CASP8, CD47, CD9, CENPF, CENPH, CEP126, CEP57, CEP78, CHST2, CKLF, CKS1B, CTSA, CX3CR1, CYTH1, DDX39A, DIP2A, DNPH1, DTHD1, DTYMK, DUT, ECI2, EFHD2, EIF5A2, ENO1, ETFB, EZH2, F2R, FABP5, FCGR3A, FGFBP2, FGR, FLNA, FMNL1, FURIN, G3BP2, GALNT2, GCLM, GGCT, GK5, GRAP2, GSAP, GSTP1, GZMH, GZMK, GZMM, H1-3, H1-4, H2AC17, HADH, HELLS, HERC5, HEXB, HIPK2, HMGB2, HSPD1, IFI44L, IFI6, IFT25, INPP4A, ISG20L2, ITGAL, ITGAM, ITGB2, ITM2A, KIF22, KIR2DS4, KLF3, KLHL6, KLRC1, KLRF1, KLRG1, KRT86, LAIR1, LILRB1, LTB, LYAR, MFNG, MLC1, MRPL13, MT1X, MX1, MYO1F, MYO1G, MYOM2, NDFIP2, NDUFA7, NFKB1, NME1, NUDT1, OASL, OSBPL5, P2RY8, PARP15, PDE4D, PGGHG, PIK3R5, PKM, PLAC8, PPFIA1, PPP1R14B, PPP2R5C, PRKCB, PSMA4, PTGDR, PTGDS, PTMS, PTPN12, PTPRE, PTTG1, PXN, RALGDS, RAN, RANBP1, RAP1GAP2, RASA3, RBPJ, RELB, RGCC, RHOH, RIPOR2, RPA3, RRM1, S1PR5, SERPINE2, SH3BP5, SLF1, SMC2, SMC4, SMS, SORL1, SPON2, SRGAP3, SSBP3, STMN1, STX4, SVIP, SYK, SYNE1, SYPL1, SYTL1, TBCD, TES, TGFBR3, THEMIS2, TLE5, TMEM14C, TMEM238, TMIGD2, TMPO, TNFRSF18, TOB1, TTC38, TUBA1C, UBE2I, ULK3, VAV3, VRK1, XBP1, XCL1, XCL2, ZBTB7A, ZCCHC17, ZNF683
Column: elife-92678-supp4.xlsx-NK_cells-Unnamed_1; elife-92678-supp4.xlsx-NK_cells-Unnamed_2
Caption: proliferation (STMN1) as well as downregulation of scavenger receptor gene CD163 (Figure 3A and **Supplementary file 4**)  Differentially expressed genes per cell cluster in Periphery versus Center

Genes (37): ACKR3, BHLHE40, BID, BIRC5, BST2, C12orf75, CAMK2G, CCNB2, CDC20, CDKN3, CENPF, CH25H, CLU, CRIM1, DNAJC27, EGR3, ETS2, FOSL2, GABARAPL1, IL6, MAFF, MKI67, MT1A, MT1M, MT1X, MYH11, NAMPT, NR4A1, NR4A2, NR4A3, NTRK2, PHACTR1, PLN, PTTG1, RORB, SCX, TOP2A
Column: elife-92678-supp4.xlsx-Smooth_muscle_cells-Significantly_differentially_expressed_Genes_in_Smooth_muscle_cell_cluster_Periphery_vs_Center; elife-92678-supp4.xlsx-Smooth_muscle_cells-Unnamed_1; elife-92678-supp4.xlsx-Smooth_muscle_cells-Unnamed_2
Caption: proliferation (STMN1) as well as downregulation of scavenger receptor gene CD163 (Figure 3A and **Supplementary file 4**)  Differentially expressed genes per cell cluster in Periphery versus Center

Paper: PMC10735226 (part 5 of 5)
